Source: Rummagene, which extracts columns of genes from supplementary tables. Genes are given as human symbols even where the study used another organism, and not in the table's order.

Genes (6): SETD1A, CXXC1, DPY30, HCFC1, ASH2L, WDR5
Column: v1.xml-Table_1-Yeast_Set1

Genes (5): NCOA6, ASH2L, WDR5, DPY30, KDM6A
Column: v1.xml-Table_1-Unnamed_3

Paper: PMC5474351
